Paper: PMC8119947
Gene lists read by software from the paper's tables and supplementary files (Rummagene). Names were converted to human gene symbols, whatever the organism studied; row order is not kept.

Column: 41419_2021_3698_MOESM1_ESM.docx-0-Mouse_gene
Caption: medium (GIBCO, Gaithersburg, MD, USA) with 10% fetal bovine serum (HyClone, Logan, USA) at **3**  Supplementary materials
Genes (9): CCL3, CCL4, CCL7, CXCL1, CXCL5, GAPDH, IL6, MMP1, PF4

Column: 41419_2021_3698_MOESM1_ESM.docx-1-Antibody
Caption: medium (GIBCO, Gaithersburg, MD, USA) with 10% fetal bovine serum (HyClone, Logan, USA) at **3**  Supplementary materials
Genes (10): AKT1, CCR2, GAPDH, JAK1, POU5F1, PROM1, SOX2, SOX9, STAT3, VIM
